Source: Rummagene, which extracts columns of genes from supplementary tables. Genes are given as human symbols even where the study used another organism, and not in the table's order.

Genes (6): COL1A1, CST4, ELN, FN1, GAPDH, LAMA1
Column: sj-docx-1-onc-10.1177_11795549241311404.docx-2-Primer

Paper: PMC11705353
